Paper: PMC11340167
Source: Rummagene, which extracts columns of genes from supplementary tables. Genes are given as human symbols even where the study used another organism, and not in the table's order.

Column: 12967_2024_Article_5600.nxml-Table_2-Regulator
Genes (15): DNMT1, FOXC1, GRHL3, H1-5, HES1, HNRNPK, HNRNPL, IRX5, LGR4, LGR5, ROR2, SOX9, SUV39H2, TLR2, VAMP2
